Gene lists read by software from the paper's tables and supplementary files (Rummagene). Names were converted to human gene symbols, whatever the organism studied; row order is not kept.

Genes (907): PGLS ATP6V1H EFHD1 DPYSL3 USP2 PGM1 BROX HMGN3 PCCB CPVL PSMC4 NDUFA2 ALAD MCTS1 AMPD2 TP53BP1 NPL TARDBP RPL18 GNAI2 GCN1 NOP58 PRKRA ATP5F1C STOML2 G3BP2 AP1G1 TKT AHCY MTCH2 PPP3CA TCP11L1 BCAT2 IARS1 OGT IDH2 HNRNPUL1 SRSF2 ECI1 ATP2A3 ATL1 DDX5 ACAT1 ATP5MG CA8 GAP43 RPS16 UCHL3 GOT1 PDCD6IP HADHB TFG PRDX1 STX1B ACADSB SCAMP5 RGS7 MAP4 S100A2 BSG RPL7 CPNE7 API5 SNRNP200 CNP EHD3 RALA ARFGAP1 RPS4X SRSF1 ALDH5A1 EIF3I ICMT CHMP4B UBA1 ACO2 SRSF3 DDT UMPS KBTBD11 SNRPA1 ANP32A MAPK3 GMPR2 ACP6 NECAB2 PEBP1 STAM AK5 SNCA TMEM11 PHGDH SNAP25 HARS1 HNRNPR DDX1 ATAD3B EIF5A2 MAPRE2 EML2 AAK1 HP1BP3 LRPPRC PRDX2 DBN1 BSN APEX1 AARS1 NAPG MMUT GNG13 RAC3 CA2 FUNDC1 ATP6V0D1 DDOST ATP5PO CNTN1 PSMB3 MAP1A UQCRQ PGM2 RPL11 PPP3R2 SNRPD2 CFD NEDD8 NDUFA9 STIP1 CLYBL PGK1 RAB1A RPS25 AK4 ARRB1 MAPK1 KRT5 GPI ETFDH OPA1 PSMA2 NUTF2 GLUL AKAP8L ALDH6A1 AASS SYNJ1 RPS17 FKBP4 NDUFS1 CELF2 ADD1 MPI RTN1 RPS19 REEP5 DPP10 RAB2A PPP2R2D MDH2 FKBP3 MAPT NDUFV1 PSMC1 DYNLL1 TAGLN VCP ATP6V1F RPL27 ATP6V1A ELAVL3 STX1A COPZ1 RPL10A CISD1 PRDX4 SYN3 IMPA1 PSMC3 RPS6 SNRPD3 AP3D1 TNC IDH1 AHCYL2 MB RPS12 MPC2 MAP1B DDX6 FNBP1 COX5A FAHD2A ADD2 EEA1 ALDH7A1 TPM1 ALDH18A1 MIF ANP32B UBA5 HSPA4L ST13 SF3B1 UQCRFS1 BCKDHA RPL23A FLNA PCSK1 SNRPD1 SFXN3 ATP5PD RPL7A CAMK2A PSMA4 EIF2S2 USP14 PSMD2 STOM PPP1CB UBE2M RPS10 DCPS TRIO HADH GAS7 PSMD1 LARS2 FSCN1 VAPB CPNE5 F3 NDUFA10 ACAD8 PPM1E SYN1 GUCY1B1 CLASP2 GRK3 SEPTIN3 SGIP1 EIF3D SNX12 PLXNA3 UGGT1 AP3B2 GRM7 PPT1 EIF3F PSMD3 CSNK1A1 IDH3G HABP2 MACROH2A2 GAPDHS PDHX ASS1 ANP32E MYH10 CCT8 XPO5 TXNRD1 AHNAK FH NPEPPS DNM2 VARS1 VAT1L RPS6KA1 MAPK10 RUFY3 ARCN1 TNR PHB2 PSMA8 SET NDUFB9 HSPA5 EEF1G HSPB1 ARL3 GNG2 DGKH MT-ND1 SNX2 RPN1 CASKIN1 ALDH1L2 RPS21 SNAP91 ATP6V1C1 HSP90AB1 CPT2 LMNB2 ACADVL UBE2N SHISA7 PLCXD3 HEBP2 ESD DLG3 EIF2S3 CORO1B CYFIP2 BCAN MTPN ISOC2 JPT1 RPLP0 CYRIA LTA4H PEA15 PRPF8 TOMM70 COX4I1 ME2 MT-CO2 XPNPEP1 NDUFB4 CIAPIN1 FARSB CKB WDR1 STT3A PC EIF5B HINT1 SLC4A10 MINK1 ATP5F1B MAGOH HSPA9 PRKAR2B UQCRC1 CS ARPC4 PFDN5 SEPHS1 PRDX3 PTPRN2 LASP1 HOMER1 SYNGAP1 SUCLA2 NANS COXFA4 SLC6A1 SLC25A22 CARHSP1 VDAC3 GMPS LYPLA2 LZIC UQCRB CMPK1 CSTF3 CYB5R3 LONP1 MCCC1 FETUB PPP2R5E GET3 HNRNPAB SQOR RPSA RPL31 UCHL1 PCCA GABBR2 CORO1C FNTB RPL4 CAND1 HSPA12A ACTR2 SAR1B RARS1 AP3M2 KNG1 HSDL2 CYC1 HSD17B10 DLG4 PSMB7 ENTPD3 PSMD6 TSG101 SHMT2 CPLX1 HOMER2 SULT6B1 TUBB WDR11 COPG2 LMNB1 PRKCSH CRK FABP3 CIRBP TBCB ATP1A3 PSMC6 PLPBP RPL32 RPS15A FASN PRDX6 PARK7 ARPC3 RPS24 DNM1L GNB2 HNRNPH3 NECTIN2 CLMN ATP2B3 PRPF39 CSTF2 TSN CAB39 UCHL5 KRT18 SF1 SYNPR GNG7 HSPD1 ALDH2 RPS8 CFL1 RPN2 S100B NOS1 ACADM ACTN4 MAP2 SRSF9 EEF1B2 GNAQ IMMT ACAA2 PITPNB C1QBP PSMC5 SFPQ CTNNA2 PSMB1 PAICS PPP2R5B DYNC1I1 RPL27A NRCAM LRRC57 ECHS1 CNDP2 PDIA3 SRCIN1 ABAT EIF1B NEGR1 HNRNPD ATP8A1 MEAK7 RPS3A DBT FAM91A1 VPS45 ABHD16A TALDO1 COTL1 NOP56 NDUFS2 PSMA1 RANBP1 NACA PDXK EIF4A3 SUCLG1 BTF3L4 FIS1 RPL21 NCKAP1 EFTUD2 NDUFB6 RRAS2 LDHB PSMD12 RPS20 HSDL1 CADM4 CAP1 MAP1LC3B EEF2 IDH3A ANKS1B CARS1 CD81 NDRG4 PSMB2 VAT1 RPL38 EPRS1 FSD1 RPS23 HPX SEC24C COX6A1 PRPSAP1 TMOD2 SLC25A3 GPRIN1 PPID GFAP TAF15 NPEPL1 ALDH9A1 SRM ARHGAP4 YJEFN3 SAE1 MCCC2 SSR4 ALYREF PSMC2 PHPT1 GMFB SEC13 PHB1 ARHGAP1 ACTA2 COPS4 GLOD4 DYNC1LI1 AP2A1 CFL2 DYNC1H1 MTX2 RPS13 RPL8 ARHGDIA RELCH NDUFB11 EIF3A TSFM SRSF4 NDUFB10 SIPA1L1 AK1 SOD1 SLC44A2 ME3 AIFM1 USP7 HNRNPA0 TOLLIP DHTKD1 CDH13 EHD1 CRMP1 CLTCL1 NMNAT3 RPL23 RUVBL1 NDUFS3 MADD FLOT2 KARS1 SF3A1 SNRPB BLVRB TBC1D24 MRI1 UFM1 ARMC6 VAPA RPL6 EIF4A1 SEC23A ARPC1A CPT1A SNU13 RPL3 ETFA SMPDL3A TOM1L2 RPLP1 MAP6 CLVS2 PTRH2 FABP2 NEBL UBXN6 FNTA CCT7 NFS1 ATP2B2 CLGN DYNLRB1 RPS9 ACP1 USO1 KCTD4 NOVA2 CASK AGAP3 PGD CAMK2G RPS14 PREP NDUFA13 PPP6C CBR1 CAPZB EIF3L NAP1L1 RPL17 ACO1 ATP6V1D GSK3B PPT2 PFDN4 YARS1 DNAJA2 EIF4A2 SV2A RPL35A COX7A2 RPL30 ARPC2 GANAB PRDX5 RACK1 CTTN LIN7A VAMP2 PLCB1 PDPK1 RPS11 PSMB5 SLC17A7 OLA1 AP1B1 USP5 RASAL1 PSMF1 ETFB DDB1 ATIC ACSL1 EIF4H P4HB AMPH NDUFA12 NSFL1C OXR1 HSPA8 RAB10 VDAC2 KTN1 TPD52L2 SUCLG2 NCOA5 YKT6 PCDHAC2 MAG TUFM NAPB SNCB FUBP1 SDCBP2 RPS18 RAP1GDS1 TFAM PMPCA RAB39B SSB SKP1 RPS28 GSTA5 ACAD9 PPP1R7 LETM1 PPME1 VPS29 EPB41L1 MAPRE3 CAMK2B ATP6V1B2 BASP1 CCT4 SCCPDH FKBP2 PSMD7 LDHA PSMA5 NDUFS8 YWHAQ PPA2 ANXA13 SH3GL2 RPL9 VBP1 SF3A3 CSE1L U2AF2 PSMB6 DLAT MDH1 EIF3C CAMKV ATP1B1 ACSL6 PSAT1 GOT2 PHC1 BUB3 GNAZ DPYSL2 TMED10 IVD IDH3B CAPZA2 ATP6V1G1 CPNE2 ATP2B4 GJA1 SLC6A11 RAN TLN2 COPS2 MAP2K1 HRAS TOMM34 SF3B3 ROGDI ABHD11 CACNA2D2 RPL14 AP2B1 SHBG TXNL1 GDI1 ELMO2 CSNK2A1 KYAT3 ARHGAP44 NCAM2 DCTN2 GAD2 IARS2 RPL10 VPS35 GLO1 NIT2 NQO1 CAT IPO5 SART3 TUBA1C ARHGEF2 GLRX3 RAB3C FAAH2 HPRT1 CLTC RPS2 FBL RPL18A PCP4 MYEF2 SPTBN1 ETF1 STRAP TPT1 NDUFAF4 KPNB1 DPYSL4 TCP1 EIF3B LGALS3 DLD COPB2 RPS3 HK1 CANX SLC25A6 GPD2 CPE NIPSNAP2 NDUFA8 DARS1 SARNP DRG2 PYGL PSMA3 MGLL PRKCA GMDS RAB27B ATP1B4 PDE2A ADH5 TOMM22 HSP90B1 ILF2 RPL24 PPFIA3 RPL15 PDIA4 DPP3 SNRNP70 NNT RPL22 FAM120C RBMX IGLON5 RPL5 PPP2R2A H1-0 AP2S1 ALDH4A1 NDRG2 STRN CPLX3 RPL12 EIF3H FAM171A2 NDUFAB1 CCT3 ACAT2 NARS1 SDHA VDAC1 WARS1 PUF60 ATP5PB CDK5 SFXN1 SPTBN2 APOA1 PFKL SND1 ACTB RAC1 PDCD5 TGFBI RPL13A PPP2R1B SRP68 SIRT2 ALDOB PABPN1 PPIB KRAS DNPEP AK2 HUWE1 COPB1 CLTA NECAP1 NONO GDI2 CP SLC25A11 SLC6A17 PSMD8 TXNDC17 PRMT1 SAFB CCT6A HNRNPK HDAC1 PSMB4 HSPE1 ENO2 RPS7 DKC1 TUBB2B RBM8A NUCLEOLIN HNRNPL EDF1 APPL2 PSMD14 KPNA4 RPLP2 GABRB2 CPNE1 GRM3 SLC3A2 AHSG PTGR1 TPPP DCX PSMD13 CDV3 RAB5C CTSD CCT5 DMXL2 COPA DLST AIMP1 ITIH4 PRPF19 PDHB YWHAB PHKB
Column: 41536_2023_304_MOESM3_ESM.xlsx-Supplementary_Table_1-Unnamed_6
Caption: advancing age, we performed label-free differential proteomics of young and aged killifish. We identified **1**  Supplementary Table 1

Paper: PMC10275874
